Gene lists read by software from the paper's tables and supplementary files (Rummagene). Names were converted to human gene symbols, whatever the organism studied; row order is not kept.

Genes (12): MT-ATP6 MT-ATP8 MT-CO1 MT-CO2 MT-CO3 MT-CYB MT-ND1 MT-ND2 MT-ND4 MT-ND4L MT-ND5 MT-ND6
Column: mmc2.xlsx-Mito_Genes-Unnamed_1
Caption: a wild-living male selected from a typical, central Alpine habitat (Mauls region, North Italy; **Data S1**)  Data S1. Summary Statistics of the Genome Assembly and Annotation Statistics, Gene Sets of the Substitution Rate Analyses, and Re-mapping Information of Other Species and Re-sequenced Individuals, Related to Figures 1, 2, and 3 and STAR MethodsSummary data, (a) Parameters of genome sequencing of the Alpine marmot reference genome. (b) Genome assembly marMar2.1 summary. Assembly statistics. (c) Statistics of gene annotation in the Alpine marmot marMar 2.1 assembly. (d) Statistics of final gene models for Alpine marmot. (e) Summary of functional annotation in the final gene set for Alpine marmot. (f) Statistics for whole genome alignments of mammalian species against the Alpine marmot 2.1 genome assembly. (g) List of protein coding genes from the Alpine marmot mitochondrial genome. (h) List of tRNA genes from the Alpine marmot mitochondrial genome. (j) Phylogenetic Analysis by Maximum Likelihood (PAML) followed by tests for functional enrichment identifies phototransduction as one of the pathways that underwent increased selection in Alpine marmot. Seven genes from this pathway have undergone adaptive substitution in the hibernating rodents, marmot and thirteen-lined ground squirrel. (k) Identified genes in the PAML analysis in the Cytokine pathway (l) Genes essential for anti-parasite defense. The dN/dS values from the pairwise PAML analysis of Alpine marmot and thirteen-lined ground squirrel, and a comparison to other genes (Top 10% - Rapidly evolving, Top 25% - Evolving; 25%-100%: unremarkable). (m) Data sources of re-mapped mammalian genomes, used to obtain heterozygosity levels (n) Data summary of re-sequenced Alpine marmot individuals

Genes (7): CALML6 CNGA1 GRK1 GRK7 GUCA1A GUCY2F PDE6B
Column: mmc2.xlsx-Phototransduction-Unnamed_1

Genes (7): CCL2 CCL3 CSF1 CXCL16 IFNG IFNK IL4
Column: mmc2.xlsx-Cytokine_pathway-Unnamed_1

Paper: PMC6538971
